Paper: PMC7886505
Source: Rummagene, which extracts columns of genes from supplementary tables. Genes are given as human symbols even where the study used another organism, and not in the table's order.

Column: JIR2021-6613162.nxml--Gene
Caption: blast search with NCBI to ensure their specificity. All the primers are shown in **Table 1**  Primers used for the mRNA analysisGAPDHUSP21FOXP3IL-10IL-17α-SMACollagen ICollagen III
Genes (5): FOXP3 GAPDH IL10 IL17A USP21
